Paper: PMC12558920
Source: Rummagene, which extracts columns of genes from supplementary tables. Genes are given as human symbols even where the study used another organism, and not in the table's order.

Column: fimmu-16-1652719.nxml-Table_1-Marker
Genes (14): TNFSF13B, IL5, IL15, IL17A, CCL5, CCL2, MMP2, IL13, CSF2, IL4, MMP3, IL9, IL2, IL6
